Paper: PMC12107175
Gene lists read by software from the paper's tables and supplementary files (Rummagene). Names were converted to human gene symbols, whatever the organism studied; row order is not kept.

Column: pnas.2427216122.sd01.xlsx-On-target_BEs_and_INDELS-Unnamed_0
Genes (5): B2M CD3E CIITA NCOR2 PVR

Column: pnas.2427216122.sd02.xlsx-RAW_dPCR_transl_ND365_Cas9-Target; pnas.2427216122.sd02.xlsx-RAW_dPCR_transl_ND567_Cas9-Target; pnas.2427216122.sd02.xlsx-RAW_dPCR_transl_ND584_Cas9-Target
Genes (5): B2M CEP290 CIITA NCOR2 PVR

Column: pnas.2427216122.sd02.xlsx-RAW_dPCR_transl_ND365_ABE-Target; pnas.2427216122.sd02.xlsx-RAW_dPCR_transl_ND567_ABE-Target; pnas.2427216122.sd02.xlsx-RAW_dPCR_transl_ND584_ABE-Target_Name
Genes (5): B2M CD3E CEP290 CIITA PVR
